Paper: PMC7870626 (part 7 of 7)
Gene lists read by software from the paper's tables and supplementary files (Rummagene). Names were converted to human gene symbols, whatever the organism studied; row order is not kept.

Column: 204_2020_2970_MOESM1_ESM.xlsx-other_Capsaicin-Gene_ID
Caption: Supplementary file1 (XLSX 16231 KB)
Genes (2152): RHOV COX6C PSMB3 HSD17B11 NIT1 IARS2 AKR1B1 DHRS7 CACNA1B SRSF10 EEF2K RMI1 ATP1B1 NGRN RGPD2 PHF5A FIRRM TNFRSF10B SOD2 GSTP1 NDUFV2 B4GALT2 ABCC1 MTHFD2 ISOC1 PPARD PRR11 MED1 KLF6 FIG4 ACD STAT4 DIPK1A MAP2 ELAVL3 VEGFA TMEM190 IFRD1 CEBPD CMSS1 GGCX GALE CPNE3 SEPHS2 PLEKHM1 MELK SULT1C2 SNAP25 RWDD4 PSME3 GPX1 MRPS2 AQP1 TCEAL9 DMAC2L RNPS1 PGK1 WDTC1 ZRANB2 PSAT1 HERC5 HSP90AA1 TTC4 PAK4 ATF4 TNC BLCAP ZBTB35 GMNN PHKA1 CCNC SPR INSM1 DYNLT3 TMED10 COX6B1 SLC2A6 COPS5 SEMA5A TUBA1A IFRD2 ENO2 NFIL3 RPL36A TXNRD2 SLC7A5 FAM174A ANLN TOR1A ZNF420 H2AZ1 PTEN MAPK13 NDC80 ATP5F1B TMEM167A RAPGEF2 CYP2C19 METRN ERBB3 TMEM126A GAP43 CENPW COG4 CRELD2 ORC6 NUDT9 COL6A3 MTF1 PSRC1 SLC37A4 CDCA5 SHB RELA HPRT1 SLC30A1 GGT1 NEFH APLP1 DPH2 HCST RPL27 CTHRC1 ATP6AP1 ASF1A GJA1 KRT18 VEGFD MAP2K5 FAM229B PMAIP1 FAIM MMP2 AURKA POLG2 HACD3 SGO2 CALU NCAPG ZBTB21 IARS1 GPS1 CD19 RPS5 PSMG1 PRKAG1 FBXO5 USP22 SFTPA1 PPM1D B4GALT5 ESPL1 TXNRD1 TGFB2 DLL4 AP2B1 NUF2 FKBP1A GNMT KYAT3 CMPK2 NUP88 RPL35 JADE2 HSPBAP1 NEUROD1 UGDH SUPV3L1 XBP1 EIF4EBP1 MT1G RBM20 VPS72 NSA2 BSCL2 MTF2 VDAC2 RIPK1 MAP1B PIGP CRYZ COL4A1 BMF SLC35A1 CNPY2 ZNF260 TRIM2 RPS27L RXYLT1 PRDX1 CRK TRAM2 PINK1 GET1 EIF4B PPIE CREG1 DLL1 RARA LYNX1 TIPARP IFITM2 HSF1 DAD1 ZNF587 GFUS UNC50 TFDP1 KEAP1 COXFA4 EZH2 ZNF114 PDHB FOSB DCX PPM1L RNF121 TUBG1 RPP38 NCAPD2 STAP2 MAP1LC3B DSG3 IKBKG POLR2H KCNQ2 FGFR2 CASP3 DHFR PARP1 ITGA4 ITGB1 PPP2R5E VPS28 ATAD5 CDC45 ETS1 CDC26 NAT1 C1D SLC35F2 PMM2 CLK1 B3GAT1 FTL SMAD4 RFC5 FLNA DRD2 WNT5A UBA3 FSTL1 SLC25A5 NRIP1 LIMS4 MYBL1 TRIM13 UFM1 NPRL2 RPL9 GRN CDC42 LAP3 CBR1 LAMP1 TAF7 MRPL53 YME1L1 GLDC BPHL H2BC21 EIF2B1 DPY30 SCYL3 CFL2 GAPDH LSM5 CYBRD1 TSC22D3 DLG4 SRSF2 COX8A GINS1 AKR1C3 ATP5MK CDK5 RNASEH2A USP7 SOX9 GDPD5 ORC1 XRN2 SLC25A4 TSPAN3 CDC25B RAB11FIP2 ST3GAL5 CETN3 APEX1 SGCB AHSA1 DDIAS PDPN GAGE2D GLI3 FOLH1 FERMT2 SDK2 TSEN2 CNKSR3 CEL PLS1 PAICS RPL22 NR1D1 SMC4 ERO1A TESK1 CAT RPL4 ADAM8 UBE2V2 TOMM70 BIRC2 CHAC1 TGFB3 IGFBP4 KIFBP WDR3 NOP58 PKIG L1CAM PRCP OXCT1 CCNB1 BID GABARAPL1 MAPK1IP1L CCDC92 TF FIBIN TUBA1B NCOA3 FCHO1 PPP2R1A LRRC34 PSIP1 TUBB2A STEAP1 CARS1 ACP1 ATF6 WASHC4 MYO10 TMEM185A SYT4 H1-2 SRC H2BC5 CDK19 IFI6 TUBA1C E2F1 ADGRG1 CRABP2 GCLC KAT6B LRPAP1 SERTAD1 HSD11B2 FBXO7 ONECUT1 NRG2 SLC17A6 PDE4C PSMD3 ARHGAP1 DNMT1 BNIP3 BBS10 POU4F2 IER2 BRD3 NFKBIA ITGAV NR2F1 PSMD4 RAC2 ELOVL6 KRT81 DEPDC1 HOXD10 FLAD1 PSMC6 ILK IDH3A FABP4 EPHA7 STX1A RPS6 CHRNB2 SMNDC1 MTA1 SESN1 MED12 GNB3 SMIM19 TOMM20 HK1 FGF2 TNFAIP8 BCL2L1 KCNJ8 ACAA1 SLC25A13 HLA-DQA1 GCLM RAB27A CENPH HMGCS1 STX4 CCNG2 FOXJ3 TEX10 HSPG2 ATRAID IGHMBP2 PSMA4 KIF18B PRKAR1A PIGB EBF1 LRP10 PGF OTUD7B H2AC6 MRPL14 TP53BP1 CEBPB LEF1 DECR1 RHEB ENOPH1 RNMT CENPF GTPBP8 DUSP11 DHDDS GINS3 UBE2L6 RPS18 PIP4K2B MAP1LC3A PTK2B STXBP1 GLUL PPA1 FKBP5 BCL2L2 RAD54L PAPOLA ZNF586 RFC4 MMP1 USP6NL NUP85 ATAD2 NCEH1 AMER1 ESR2 FUT4 CHMP4C SMC1A MYC HOXD4 NUCB2 DTL COL2A1 TPR ACBD3 GSDMB ORC4 PIK3CA ANKRD36B CHUK KDELR2 ASAH1 TSPAN6 POR GOLGA2 CISD1 ICE1 VAV3 PSMD9 CDK6 BLVRA TRAPPC6A ACTA1 SEC23A CCL11 DBF4 SMAD5 CCDC85B TACC3 RRP12 CIAO2B SMC2 PIK3C3 RRM2B EVL PLSCR3 PTX3 PARK7 NR3C1 RASA1 GRWD1 PLCB3 XPNPEP1 RHOA DNAJB14 PRKCD SLC35A5 STMN1 SKP1 PTPRF NFKB1 MEST BNIP3L CNTN1 ADH5 C2CD5 DDC MT1F ID1 EEF1G BRD2 CEBPZ CANX TSPAN1 ETV1 VAMP2 ATM MAPK3 ANKRD10 TPBG FSD1 CTSG TERF2IP CLTC SLC39A10 ZNG1A CCND2 GNS CHP1 CNN3 PLA2G15 UEVLD HSPA13 GSTM1 CDK1 NUP93 TYMS EEA1 TPD52L2 COL16A1 SRSF1 TUT7 NOTCH3 CKS1B RGS2 TAPBP RRP1B NME2 PDHX CCT6A PIK3C2A FAT1 STAMBP SMARCC1 PAPSS1 HDAC9 SPAG5 CAMSAP2 MINDY1 SIRT3 EIF2S2 AIFM1 ORMDL2 BTG3 NES SPAG7 CHST11 CNN1 UTP14A COPS7A SLC25A14 LAMC2 CD74 PPP2R5A BTG2 MRPL40 FOXO3 RTKN DUSP14 MT-ND6 PSMD8 XPC ATF5 EGR1 DCTN6 CT45A6 EXOSC4 CEP55 FKBP14 COMT ARHGEF9 CPSF4 MYBL2 SMC3 NPEPL1 ARID5B H2BC15 CCNG1 GSTA4 CES2 KRT17 IL23A LSM1 DNAJB6 NOC3L HOMER2 GPC1 MAPKAPK2 TMED2 HEXB ELMOD1 ISL1 OSTC AIF1 RPS13 SNAI2 FSAF1 SLC75A1 KCNK1 DPM2 ZFAND1 CYP2D6 RHOB INPP1 WDR7 SLC71A1 SELENOW CIAO2A IPO5 G3BP1 PIERCE1 DUSP4 NME1 NUDT5 MSI2 VDAC1 CENPA CSNK1A1 PYGL EXOSC8 SELENOS DLGAP5 SRSF9 POU4F1 PRKACB S100A2 COG2 SLC25A6 IFNAR1 GPHRB PTPN1 G3BP2 ETNK1 PEG10 NRXN1 CHMP6 SSR1 AMZ2 WASF3 TM9SF3 FTH1 SPRED2 PPIA RPL3 MDK BAG3 RPIA CHN1 NFATC3 POP5 NFATC4 TAF9 PCDHA1 USO1 GAS2 COASY RNF145 KAT6A LYAR HMOX1 APTX MBTPS1 NRG1 NUP62 CCP110 NSG1 SRP9 ZNF318 HSPA2 MRPL12 MCM2 TRIB1 DENND3 FN1 SOS1 AMY1A RUVBL1 TMBIM6 MCL1 ETF1 ARIH2 TIMP1 VIM WIPF2 SOD1 PRKAB2 TTK HSPA1B MYL1 PRKAA1 CITED2 IFITM1 GDPD3 RPL26 XRCC5 SUCLA2 KRT6A SKA1 TES MSH2 DAAM1 SYT1 ADORA2A PCLAF CCND1 CASP7 PAFAH1B1 MCOLN1 CTNNAL1 SLK RPA3 ACTL6A CAPN1 SAMHD1 EP300 GNB5 CIAPIN1 SYP SH3GLB1 CASP9 ABHD6 PAF1 TERT TLE1 RELN EPRS1 CLEC4A STXBP2 TBC1D31 GADD45A AP3M1 CALM1 LRP1 SLC35A3 TMEM97 ILF2 SCARA3 SGCE UBE2C BCL2 ETFA SMAP1 CGRRF1 TAGLN KRT19 LYRM1 BCL3 RAD50 AEN IRF1 CDC16 CCNA2 COPB2 LMNA YWHAB VWF HELLS SQSTM1 GMPR2 RAB31 SPDEF DSG2 CDK7 NPDC1 MTAP ATP6V1B1 ATP6V1F CDH7 PIGF DNMT3A HMMR DDX10 AKAP8 IPO13 GLUD1 CYP11B2 SIX1 GNA11 STAT5B WDR43 CENPU STAT1 NIPSNAP3A NNMT BAX DERA RTN4IP1 PSME1 CDC7 ENC1 NUP133 ABCC4 GPER1 MTMR2 CDH2 NPC1 AARS1 ME1 LCP1 KLK2 GNAI3 PAXIP1 FOXO4 CXCR4 ELOC HES1 TP53 ITGB1BP1 MAP3K4 EIF3D H3C4 H2AC19 TPPP3 H1-4 TFAM HADH ANXA7 RPL29 SKIC2 EMX2 HEXA ELAVL1 IRF7 PDK4 USP18 HSD17B10 MAPKAPK5 GSK3B NPTX1 DNAJB9 PTPRK OAZ1 PACSIN3 IER3 MAPK1 GLOD4 BZW2 MRPL19 RBFOX3 P4HA2 GDF15 BRCA1 MVP FYN PPARA YTHDF1 PUS7 SUZ12 GPI CAMK2B CTSS CLK2 RAC1 ACE INTS3 EXTL1 F3 MICALL1 KCTD5 EBF3 MTR PLK1 RNF19B OPHN1 HADHA ARHGEF12 SPC25 REL PFAS UBE2K PPP1R17 SIX3 WARS1 PLOD3 ABHD4 GDI2 C5 RAB21 H2AC11 DOCK2 UQCRFS1 TXNL4B HSPA5 CDC25A BIRC5 ACHE MDH1 PRL TM2D2 ANXA5 RBM6 CYC1 STUB1 ZDHHC16 PDGFB SLC5A5 BLMH LSS PLSCR1 PAK1 CSRNP1 CHIC2 MSMO1 SLC27A1 HAT1 TUBB6 CBLB SLC11A2 MCUR1 SPOPL SYT8 ABCC5 CEBPA TLCD3A CYP39A1 SLC17A7 WIPI1 GSK3A PUS1 MAT2A TATDN2 H1-0 REEP5 ACADL GIMAP4 HPN DEK NLGN1 TNFRSF1B AGL VAT1 ASCC3 CRISP3 NFKB2 TMEM65 MACF1 DHX15 ZNF217 SELL FGF7 P4HB AHRR UBE2Q2 COPZ1 MAPK9 PLEKHA7 PSMD2 PSMF1 KITLG PSEN2 PSMC1 DNAJC15 SACM1L PPARGC1A LIPA MANF RPS3 ABCC3 CTNNB1 RPLP0 UBR7 SLC27A3 OXA1L PFN1 CLSTN1 NR2F2 CARMIL1 PRMT5 TALDO1 PHLDA3 KIF14 ST3GAL1 KARS1 KIAA0753 TIAM1 FASN FAS ADAM12 ACLY NR5A1 PPP1CB RPL32 CREBRF GBF1 EXOG ANK1 NOLC1 SCRN1 LIG1 ACOX1 AIFM2 CDT1 NAMPT GUCY1B1 NMT1 CHMP2B RPSA BRPF3 PSMA7 ZP3 CSNK2A2 CIRBP EPHX1 SMIM15 SLC1A4 DDIT4 DDB2 PROS1 PSENEN MYO18A RPP40 ZDHHC6 RAN ADSL DLD RPL6 EN1 POPDC3 HNRNPM PHKB GNAQ TOPBP1 MAPKAPK3 HYOU1 MMADHC AK3 IGF1R LILRA6 PYCR1 DHX29 PGRMC1 SPMIP6 PSMC3 ENOSF1 SRSF7 MAP6 NR2F6 NCAN TIMELESS CCNE2 TMCO1 OLFML2B TCTA RUMY3 MAFG SUMO1 ALDH8A1 ASGR1 SOX4 CD58 SOCS2 ACAT1 PDCD6IP CASP2 DCP1B RAD21 H2BC12 USP54 UHRF1 DBNDD2 DYNLL1 BAD CCT5 SEMA6A PRKCB IKBIP STK10 ITGAE MLEC TK1 KLHL24 ANXA8L1 PHLDB2 COL4A2 CHMP4A RSL24D1 CIAO3 YIPF5 TCF4 PECAM1 RPL15 SLC1A3 RUMY1 PI4KA H2AZ2 GTF2H2 ITFG1 DCK PFKP ARID4B NOL11 NRCAM SESN2 CDKN1A CREBBP RNPC3 SPCS2 IKZF1 PIK3C2B SLBP EDEM1 CKS2 ATG3 IFI27 AMDHD2 CANT1 IGFBP2 TGFBR2 HSPA4 GEMIN5 SMAD1 HEATR1 GAA PPIL1 AR CDC6 CASK HERPUD1 UBE2G1 TP53I3 GABRB3 TPRKB NDUFA13 PRUNE1 CLIC4 H3C10 ENDOG KIF18A MOB1A SUV39H1 MCM4 HCK TCEAL4 DCC IFITM3 AURKB NDRG1 INSIG1 PECR PXMP2 KLHL21 NUP50 ARNT2 GNAI1 PPP1CC ZNF367 PTPN6 GABBR1 ZEB2 TRAF1 PRDM10 E2F8 MORF4L1 HIKESHI SNRPA NISCH FBXO11 GPX4 LDHA ALG8 AATF TOPORS PCDHA9 TBX2 AKT1 MYL4 INPP4B C6orf62 ZBTB41 TCTN1 TMEM128 ATP2C1 DNA2 GNAS GRB14 GPATCH8 TOMM34 BAAT HSPA8 TTC17 GLRX UBQLN2 PANK3 ZNF451 EXOSC5 GARRE1 CALM3 CRY1 TBC1D9B PUF60 PCDH8 HSPB1 FGF8 ARL4D COQ8A GABPB1 KLHDC2 IDI1 F2R EXT1 ACADVL SNRPD3 RAE1 ZNF395 PRDX3 RNASE4 CDK2 POLR1C NTRK1 TXNDC5 PRDX2 PIN1 NFE2L2 SHCBP1 RBM15B PGM1 CTPS1 USP14 NUDCD3 PDIA6 RRM1 DDR1 MORN2 PPP2CA NEIL3 ACSL1 FZD2 CYP51A1 PLAGL1 HSP90B1 LRRC41 TXNIP LPGAT1 MRPL58 NVL CALR PSEN1 COL11A1 POP4 NCK2 NLRC5 SACK1D SNRPB ADGRE5 MSH6 PFKL NRF1 FZD1 FAH COL1A2 NENF UBA52 CDH5 CHEK1 PSMD12 ATF1 FGF18 MKI67 PSMD14 EPS15 GUSB HSPA9 XPO7 SNX7 SH3BGRL3 CCNH FDFT1 PGM3 CIT RAB6C RUFY3 FAM13A GGT5 DNM1L H3C2 PDS5A NAV1 DNAJA3 SLC6A8 MRPS6 CAST KIF13A UQCRQ BECN1 PCM1 APP HMBS RPL11 B4GAT1 MBNL1 BEX3 SMARCA5 SULF1 CDK5R1 HSF2 TIMM17B GOT1 VBP1 LSM2 STAR ATP1A1 RAB4A SEPTIN10 CTSB UGT2B7 INA CREB1 CYP2E1 PSME2 NET1 KIF11 NR1H3 UNKL SLITRK1 SNX13 VAMP7 NCK1 CHAC2 TENT4A PBK GALNT3 PCCB NDUFV3 TM7SF3 ABCB10 SEMA6D TIMM23B KCNF1 DEPDC1B ZW10 MSRA KDM5A DAPK1 SORBS3 MAGEA6 NUP107 MED24 RPRM CARD8 NCAM1 ITPR2 GMIP STK25 ATP11C MALT1 ARHGEF2 TNFRSF21 ARRDC4 ARPP19 HMG20B CCT7 RBP1 KHDC4 ITPKC ACADM RPS27A SCCPDH LYPLA1 SCOC CBX4 CTTN CRIM1 ARIH1 CPOX AMY2B ATMIN TJP1 BUB1 ICMT DPYS CNDP2 DDX60 KDM5B GSTM3 ELP1 PITPNA TIMM9 AHCY ABL1 C1orf162 COPA PEBP1 LEPROTL1 SEL1L STOML2 SLC3A2 ATP6V0B BTN3A2 BUB1B ACAT2 MTHFD1 C1S DCUN1D4 LOXL1 FPGS H2AX ITPR1 MAP7 DNM1 RPS25 BCAT2 SCN3A SKIC8 CERT1 AMIGO1 GTF2H2C NCAPH FPGT PNKP FBXO32 PPCS NOS3 BCAT1 CNOT4 SMARCD2 SYTL1 VRK1 POLE2 NFYB OXSR1 SRXN1 PIK3R1 MAP4K4 EMG1 NOL3 SSB TXNDC9 TRUB2 ZWILCH CENPK STAT3 ZNF589 C1QB NDUFA1 SULT1A1 IL13RA1 RPS20 DYRK3 ABCF3 ST7 RAI14 TIMP2 RPL7L1 CHERP TRIB3 SNCA SCP2 BZW1 ECH1 DDX42 NANOG MTFR1 NHP2 COIL TUBB4B OIP5 EIF3E TIPIN POLB PPP2R3C TMED7 KIF5C CS DRAP1 SLC5A6 CTNND1 TARBP1 CNPY3 CXCL8 ISG15 RPL19 HDAC2 BCL7B PRKAG2 HMGA2 CIB1 KDM3A RTN2 MAP2K4 APBA1 ZWINT ECI1 SNURF RRS1 CASP10 MYL12A DLAT CSK FDPS TPI1 POMZP3 BLOC1S2 NR4A2 TRAM1 NDUFB3 POLR2I ARFIP2 PMVK EIF3A PARP2 CDH10 S100A4 HTATSF1 FASTKD5 UQCRC1 CYB561 BDH1 SLC6A3 KCNK9 JUN KNL1 KIF2C PAIP1 RECQL EXO1 RFX5 TCEA2 MDH2 MRPL13 FAM20B ROCK1 GSR ZFAND2A DMRTA1 AKAP8L FLRT2 TRAP1 MCM7 BCL2L11 IGF2R CDK4 PPOX WFS1 EPHA3 SERPINE2 CD320 CREM ABCA6 PAFAH1B3 EIF5 MEX3B KCTD9 NPTX2 TRPV1 GAGE2A CD4 DAG1 PAX3 ANP32E APOL3 COA6 EIF2S1 ZNG1F SST RRM2 RASSF1 C1QBP ACTA2 ANXA2 RPL13A CASC3 RFNG PRKX NUSAP1 ADO P2RX3 PTTG1 KIF23 H2BC3 UBE3C ECD CEP57 RB1 MBOAT7 HSPE1 HAPSTR1 RBKS BANF1 PLIN2 DUSP1 CRTAP KAT2B SMAD3 ASB3 KTN1 ALDH9A1 MRPL3 OTX2 MYCBP2 RGPD1 SEC62 ERO1B SCAND1 COQ5 ME2 SAT1 OPN3 MRPL15 PRKN ARNT E2F7 FBXO22 CRKL HIF1A POC1B-GALNT4 STIL KIF20A EED NOTCH1 RPN1 GTF2E2 SLC18A2 ATIC PIK3R4 TIMM22 P4HTM PEX3 NR1H2 PRKG1 NFE2L3 GSN MDM2 ALDH7A1 TGOLN2 TBPL1 ARF4 TM9SF2 SLC2A3 DCTD NEUROG2 GADD45B C2CD2 G6PD GPHRA KNSTRN GRIK5 GRB10 CAPS FHL2 ID2 RPAP3 MPZL1 TWF2 RPL36 RPL8 RPL17 ARL1 PSMB6 SCARB1 AKR1B10 GATA2 RBM34 NAA20 RPS10 BRIP1 CXCL12 PTK2 EBP CTTNBP2 UBB TCFL5 SRP72 MRPS16 LMOD1 BLTP2 EEF1B2 UBE3B TUBB2B ABCB6 RACGAP1 MAST2 OST4 PHLDA1 SDC1 POLR2E TST ADI1 RRAGA NUP37 EPB41L2 ARHGAP8 GEN1 SLC25A46 MAPK12 CD55 PCNA ABCC2 ALDH3A2 TPX2 PRKDC ATP6V1D ETFB ZNF469 SYPL1 IFIT1 NFKBIB HECTD2 PFKFB4 SLIT2 TSKU TCERG1 MRPL37 TMEM14C SPEN B2M EEF2 MIF BRMS1L USP1 SLC25A27 MBD4 RANBP2 CYCS HSP90AB1 GXYLT1 PDIA5 MOK CSNK1E GOLT1B CPS1 MCM3 BLVRB VPS37B CALCOCO1 ATRX SNX11 SGK2 MUC1 RPS2 LRRFIP2 RPA2 MPC2 SMARCA4 VAPB CDCA3 MKNK1 VPS4B ADAM10 GIMAP8 PLEKHJ1 SYN1 SHC1 AMY2A FEN1 MT1X ADCY1 RAD51C JMJD6 IFI44 MEFV GUCY1A1 PSMA1 TIGAR AKR7A2 MLLT11 PAX6 ZNF555 DUSP6 TRAK2 AASDHPPT TOP2A TNIP1 CACNA1A GADD45G FBXL12 MARCKS BIRC6 IDE CLPX H2AC15 PLK3 ATP6V0E1 YWHAZ FBXO21 PVR TRIAP1 NFKBIZ POLR2K FBL ATG4C CCDC86 NQO1 JAK2 GFOD1 TIMMDC1 DPP10 HES5 CEMIP2 APPBP2 MMP9 EI24 MAPK14 CLU MAD2L1 ZNF682 CTCF RRP8 RPL28 ATG12 SGPP1 CDCA4 EFCAB14 CCNF PRPF4 UBE2J1 CCND3 EIF3K EFNA1 TRIP13 ATF6B THEM4 APBB2 IGF2BP2 COL1A1 ASNS TRAF6 TRAPPC3 WDR12 PIH1D1 DNAJB4 CDK13 HS6ST2 JUNB VGLL4 ALAS1 MSL2 ARSG PRR7 CDH11 STRBP DDIT3 NSDHL STMN2 CLTB RPS7 BCAS2 NEUROG1 DFFA SNRPG YKT6 IFNGR1 METTL2A EPHX2 VKORC1 SYNE2 LHX2 SEC11A CTSD ARPC3 MYLK GSTM2 EIF3C ADAT1 ORM2 PSMD10 NAIP HSPD1 RALGDS PRKCZ NHLH1 CLDN5 NEFL H2BC14 CYP26B1 NIPSNAP1 DUSP3 CHAT HDAC6 LPAR2 SPTLC2 ROBO1 GRM4 SEMA3A INHBE LAT STEEP1 ARHGAP9 MAGI1 NNT TLK2 RBX1 GIN1 KCNJ18 ATP5PF NUDT21 SRM H2BC13 RNH1 MNAT1 MBNL2 SDHB MRPS17 SEPTIN5 EBNA1BP2 GGH SLC2A1 HS2ST1 CORO1A IKBKB MITF IRS1 TBP KIT ZNF274 MPO LRCH4 CHKA NRAS HOMER1 MORF4L2 SENP6 TSG101 ANGPTL2 PRKAB1 PGA5 NR4A3 KHDRBS3 LSM6 CD24 PLGLB2 ACTG2 RALA APOC1 CDKN3 LUM SLC1A2 HMGCR FRS2 OLIG2 ELAC2 SLC35B1 SRD5A1 ASF1B HSD17B8 SRPX CCN2 LMNB1 EAPP HDGFL3 PHGDH MAPT MCM10 EIF1 NGFR CYP2C9 MED21 KIF15 SLC38A1 PTPN12 FANCI EIF4G1 NAA50 LAGE3 LPCAT1 JKAMP CAB39 EIF1AX H3C3 SUMF1 HEBP1 POLE3 GNA15 PPP1R15A PPM1B JAK1 ALDOA DHCR7 GINS2 MRPL36 ZMIZ1 CSNK1D PDE1A PLXDC2 NOP56 NFKBIE PLA2G7 GNB1 PGAM1 WASHC5 TNFSF13B RABGGTB RFC2 PSAP RPL39L PRAF2 TUBB3 CCNB2 CTH NT5DC2 CHEK2 RPL7A GTF2A2 LDLR ANO10 AP2M1 SEMA4B NEK2 MCM6 NUS1 PRC1 GRIN2D EPHB2 DFFB CTSL ZNF41 DNTTIP2 MEF2C LGMN BTK TMEM50A TMX1 KLHL9 MRE11 B3GALT6 PWP1 TXLNA SYNGR3 ZNF180 CDKN1B MND1 MYB UCHL1 GRIA2 OGA FURIN STIMATE CDC20 ANKRD26 HAUS1 H2BC9 SLC47A1 AOPEP TFAP2A LBR DUSP22 ZNG1E CHRNA4 UBE2A H2AC8 NOSIP ABCB1 COL5A1 PCMT1 ASS1 PPM1E IL4R PRELID3B SPTAN1 PCBD1 IQGAP1 S100A13 FKBP4 PRKACA ABCF1 SPTLC1 XIAP FEZ2 RAD51AP1 IFI44L ACTN2 PLRG1 NOTCH2 ORMDL3 PIK3R3 DACH1 GREB1 RFC3 MRPS23 HLA-E MPDZ BBC3 SLC2A14 GNAI2 ZMYM2 ATP5F1C MAN2B1 ZNF165 DMTF1 ATP6V1B2 SATB1 UBE2T ACTN1 PDHA1 DENND2D ABCA1 RPL24 GSTZ1 RBM12B GNPDA1 GSTO1 NCBP1 FCER1G ALDH2 PLP2 GLB1 TPM1 MAFF EMX1 DAXX RSU1 RAB1A ATP11B BCL2L13 RNF167 SNX6 ALDOC RAD9A

Column: 204_2020_2970_MOESM1_ESM.xlsx-other_Cyazofamid-Gene_ID
Caption: Supplementary file1 (XLSX 16231 KB)
Genes (2157): SCARB1 LBR VPS28 YWHAB BBC3 SIX3 MANF H2BC15 MYC PIERCE1 H3C10 EFNA1 YWHAZ DNMT3A NAA50 PMM2 PGF CYP51A1 ATAD5 PRKN SUMO1 ASNS IARS1 SPEN ROCK1 MITF MARCKS H2BC12 WDR43 CDC16 GTF2E2 PLXDC2 SLC5A5 TTC17 PLS1 SUPV3L1 PPP1CC ZNG1F TMEM167A E2F7 NAMPT SEPTIN5 CDKN1B INSIG1 IFITM1 ELAVL1 GPHRB ABCG1 UBQLN2 UBA52 SOCS2 GRM4 CCND3 NFIL3 IPO13 ADO TGFB2 UNKL TFDP1 ECH1 LMNB1 ATP1B1 PPIA SACM1L DHRS7 MT-ND6 UFM1 RWDD4 SCCPDH STAT1 DDIT3 CTSD SELENOS DCK GATA2 GAA GCLC SEPHS2 GMPR2 RAD51C SNRPD3 BTG2 PRKAG2 PAFAH1B3 GINS3 APLP1 PSMD10 RAB4A SIX1 BCAT1 SYNE2 SCRN1 PIK3C2B GSTO1 CMPK2 WFS1 NHP2 ZNF395 ZEB2 MRPS23 UBE2K ATP5MK NET1 KIF18B RALA GET1 AKAP8 SMARCC1 ASF1B SELENOW ADAM10 PSMB6 BAAT AKR1B10 TUBB3 SEMA6A CHMP4A TOR1A MXRA5 RPS7 ETV1 HES5 LUM GNAS PGA3 LRP10 PLCB3 STAT5B EXOG KRT6A JUN ZBTB21 EIF1AX PCMT1 PSAP TLK2 TNFAIP8 GAGE1 GADD45B POLR2E RFX5 DUSP22 SPDEF JAK2 CALU HCK BTK HADHA NOTCH2 ACAT2 XBP1 BCAS2 HEBP1 DECR1 NOC3L EXOSC5 FBXO5 GPATCH8 ADI1 KDM3A ANLN PECR ETFA H2BC5 BTN3A2 HMGA2 ATP5PF ASS1 TXLNA TAF9 CD58 MT1G ZDHHC16 UGT2B7 PARP1 SH3GLB1 FDPS LSM2 PIK3R1 RBM34 SSB ATRAID PROS1 PRDX3 HMMR TMEM65 C1QB CDK1 PAK4 TLE1 NFATC4 RBM6 STXBP2 SRSF10 NEFH CDKN1A SFTPA1 CNN3 NRCAM SERPINE2 ACTL6A ZNF318 GGT1 CCN4 CPS1 NFKB2 MRPS2 ID2 GGT5 IL23A PLGLB2 ALDOA KIF2C SLK BCL2 GNB3 ZW10 PDHA1 CENPW CYB561 LILRA6 MBOAT7 SERTAD1 SIRT3 HSPD1 PRCP CHEK2 TSC22D3 MAP3K4 H2AC11 REL CD4 CD55 CARS1 NCAM1 ARL4D GCLM H2BC13 CSNK1E NNMT PARP2 VDAC1 NPDC1 AATF HK1 FGFR2 RBBP5 DERA PRAF2 C2CD2 PNKP DUSP14 TUBA1C POU4F2 ARPC3 ORMDL2 PSIP1 COMT SCOC CDCA7 SOCS1 MAP2K5 IARS2 GSTM2 EMG1 MRPL14 G3BP2 FERMT2 MCM7 SPR MTFR1 UQCRQ CTSB LDHA CDK5R1 RUMY3 RPS6KA1 RAI14 BANF1 MAPK9 RGPD1 JMJD6 PSMA4 KCNF1 RELN PTPRK CCP110 ITFG1 MCM6 GEMIN5 ITPR2 GSR PTEN EEF1G STK10 MAPK1 NFKBIB TOP2A LPAR2 VAMP7 KIF11 C1D PDE4C HSP90AA1 GMNN LOXL1 MBD4 ATP5F1C WASHC4 SRM STK25 TYMS DCC TXNRD1 EIF4B CSNK1D LSM5 RPP38 TNFRSF1B CDC26 PLK1 RUVBL1 NISCH CHP1 PCDH8 POPDC3 COX6B1 STEAP1 C1QBP SOD1 MLEC PTPRF FYN NRG2 AMY2B FGF18 KIF23 INA RAC2 ACSL1 NFE2L2 CNDP2 NR1H3 RPL24 ALDH7A1 H3C4 NFKBIE MCOLN1 EIF3K FDFT1 C1S CREM MICALL1 ATF4 ABCB10 CLDN5 TAGLN PHLDA1 NR4A3 MAT2A MYLK TNIP1 GTF2H2C DBNDD2 GUCY1A1 EXO1 PPIL1 MBNL2 PCLAF DCTN6 CAMK2B FGF8 IER2 NUP93 HOXD4 TXNIP PPARD CEP57 NOSIP MAP1LC3A GLOD4 POR SPTLC1 MEX3B PLK3 CHIC2 ASPM CYP2D6 LYRM1 BAX FZD1 CD24 MTA1 ERO1A RAB6C NUSAP1 KRT18 RRS1 APP MEF2C HES1 DDR1 BRPF3 SLC3A2 PPP2R5E H2BC14 MPI ARIH1 INSM1 LDLR FAT1 STMN1 RPAP3 TATDN2 RPS13 ZDHHC6 ZNF469 E2F8 UBE2V2 ZNF41 ENC1 IFITM3 CIT YIPF5 SNAP25 PPP1R17 P2RX3 GGCX ATG12 SNX7 CALM3 NPTX2 RHOB ANKRD36B AP3M1 MKI67 CTNNAL1 GXYLT1 ATP6V1F RNF121 METTL2A GOT1 SDC1 VIM ALDH2 ARSG FASN GSDMB BUB1 H2AZ2 GEN1 DRAP1 COL4A1 CMSS1 RALGDS MCM10 DPM2 S100A13 TNC DUSP11 ARNT HSPB1 AMZ2 NUDT5 CGRRF1 RSU1 CLU C5 EIF2S1 ACOX1 GSK3A CEL CXCL12 STX4 MDM2 RFC2 IKBKG BRCA1 ANO10 SLC2A3 DAPK1 NCOA3 ORC6 NEFL RPL36 PGAM1 PRKACB MSL2 PSMD8 GLI3 KLF6 ATM ACBD3 APOC1 SMAD5 GDF15 RRM2 ATP6V0B SYP GBF1 NME1 BDH1 APEX1 FCHO1 SEMA3A NRF1 STOML2 RB1 SNRPA GIN1 ABCA6 TMEM128 FKBP5 ABL1 DBH PFKL CASC3 ELP1 KDM5B EIF1 ATF5 HIF1A KDM5A EPHB2 NEUROG2 GREB1 ZNF586 IER3 LAGE3 SYNGR3 PXN PRR7 DNM1L MYBL1 PXMP2 ASGR1 GRIK5 PGM1 TBX2 KDELR2 PDIA6 VBP1 PRPF4 PACSIN3 FSAF1 TST ST3GAL1 ADAT1 STAT3 GJA1 DCP1B NEIL3 RPL9 TOMM20 CLK1 TGFB3 SNURF CREBBP RBX1 DCUN1D4 BCL2L2 HEXB PCM1 FTL TIMP2 RBFOX3 SRXN1 MSMO1 H2AC8 RPL28 FIBIN VGLL4 EVL MSH6 UBE2T COL11A1 BRD2 SAT1 SRSF7 BIRC5 TUBG1 NNT TBPL1 EIF4G1 TPI1 GDPD5 F2R DLG4 NPEPL1 CPNE3 AKR1C3 ZNF589 PRKAG1 IFITM2 PTK2B ARHGAP9 CHAC2 MAFF VPS4B MYBL2 SPTAN1 FCER1G UBE2C ICE1 GTF2H2 ZFAND1 PLP2 MYL1 MAPK13 RPP40 INPP1 SEMA4B TIMM22 IFI27 CKS2 CNPY3 POMZP3 PDK4 EBP ACTA2 B3GALT6 GLDC ADAM8 FBXO22 KIF5C COA6 MTR WDR12 HSPA8 KTN1 FLAD1 AKR1B1 ME1 SYT4 STAR RAD54L HLA-A SLC17A7 MINDY1 UEVLD MUC20 SPAG7 SRSF1 ANP32E CAT RPL22 ARFIP2 ASF1A CIAO2A CASK GSK3B DEPDC1 PDIA5 RPS2 OIP5 GNS ZWILCH STAT4 CAMSAP2 TUT7 SORBS3 ARIH2 KAT6B RACGAP1 RPL19 ATP6V1B2 SGPP1 ATAD2 DBF4 NMT1 DYNLT3 CYP2C9 EPB41L2 NDUFV2 KIF14 ARRDC4 PIN1 PECAM1 HAT1 LRCH4 PITPNA ENOPH1 USP18 WNT5A MAP4K4 KLK2 STUB1 HADH RPLP0 AHCY SLC35A5 PRKG1 TAPBP HSPA13 NFKBIA POP5 UNC50 TUBB6 ZNF260 HECTD2 FOXJ3 NUP85 PSMC1 DIPK1A TIGAR AURKA CRKL NLRC5 RTN4IP1 TRAP1 SLC6A8 TEX10 CD320 P4HB CCND1 SHB SEC11A PPP1CB GLB1 C6orf62 DUSP4 VEGFA SLC18A2 CEBPD IFNGR1 EIF3A MBNL1 CACNA1A COG2 APPBP2 TUBA1B SRP72 TSPAN1 OGA E2F1 MAP1LC3B PTX3 DNA2 CBR1 CSK EGR1 INHBE PCBD1 CLIC4 ENOSF1 XRN2 RBKS RPL29 SULT1C2 SLIT2 L1CAM RPL7A GAS2 PGRMC1 SLC25A46 PGM3 LEPROTL1 GADD45A CCNB1 RAN MAPKAPK5 MRPL37 TWF2 KIF15 CDK2 USP22 SLC25A27 TAF7 PRKCD OLIG2 F3 CENPF CCNH ABCC5 WIPF2 CCDC86 RPS5 ANXA7 CES2 RRM2B PRDX2 SPC25 GSN DNAJC15 ORC1 IGFBP4 CDH11 CACNA1B SMARCA5 DAD1 FASTKD5 FRS2 KLHDC2 LRP1 MELK ZNF274 SPAG5 NFATC3 PDCD6IP PUS1 CIAO3 COPA MCL1 HDGFL3 SNX13 TJP1 MRPL15 CPSF4 IL13RA1 KRT81 GGH FPGS GABPB1 EP300 LIPA NAIP GAP43 PSRC1 POLR2I B4GAT1 RIPK1 CD74 GOLGA2 WARS1 FTH1 NFKBIZ NIT1 AASDHPPT HDAC6 HNRNPM FHL2 KRT17 CEBPB CYP26B1 SUV39H1 PLSCR1 NCAN NUDT9 HMBS EPHA3 PAX3 HOMER2 DENND3 CERK ALDH9A1 STX1A PWP1 DLD FSD1 KLF5 COPS7A GAPDH CXCL5 CDKN3 AP2M1 TXNDC5 PHGDH ADAM12 RPL36A CCNE2 EPHA7 GOLT1B MRPL40 CPOX NOTCH1 CASP3 HLA-E CIAPIN1 IFIT1 CIRBP RRP1B RAD51AP1 SLC39A10 ELMOD1 PBK SLC71A1 COPB2 ENO2 SSR1 GDPD3 POLB SH3BGRL3 RAD21 MDK PFAS LMNA ADH5 FAM13A ISL1 NOP58 LHCGR TP53 YTHDF1 APBA1 CTH RRAGA ASB3 EMX2 IRS1 KLRC2 BCL2L1 GPC1 CCNG1 AHSA1 FIG4 ARHGEF2 BDNF UBB DTL DEK RPL6 BRIP1 ZNG1E CDCA4 RASA1 SMC3 TMBIM6 OPN3 SNAI2 HTATSF1 CCNA2 CALM1 VAPB HAPSTR1 TM7SF3 RFC5 TUBB2B NDUFB3 SLITRK1 BLCAP HSF1 ANXA2 ALDH8A1 PIK3C3 CHMP2B GNB1 CDC20 COG4 LYPLA1 DHX29 IGHMBP2 NCAPD2 ACTN1 GNAI1 KIT RAC1 PTPRCAP PPP1R15A FAH IDH3A MRPL58 RPL11 NAT1 BIRC6 BIRC2 PKIB PFKFB4 NGRN PRC1 H2BC9 SLC25A4 ZNF217 BECN1 PRELID3B ELOVL6 MUC1 COL1A1 PLA2G15 PYCR1 TCEAL9 ORC4 JAK1 HSP90B1 TRAK2 PGK1 ACLY CHKA ACADM RAB31 SNX6 TOPORS FPGT MAFG NFYB NUDCD3 TESK1 RPS20 ECD CERT1 AR GFUS EEF2K RPL8 ARHGAP8 EED HSPE1 CDC25A SDK2 AMER1 WIPI1 KLHL24 FOXO4 MCUR1 MOB1A CYP2C19 HYOU1 G6PD ILK TIMM17B GLUD1 PCDHA1 H2BC21 BLOC1S2 SLC37A4 MRPL13 SDHB RPS6 ZNF420 TBC1D31 B2M NRAS CBLB UBE3C PRKAB2 TRAPPC3 CASP7 CTHRC1 ATF6B AIF1 H3C3 MT1F CCNF RRM1 ANKRD10 BCL7B B3GAT1 CYTH1 NR1H2 NCK1 TPD52L2 PSMC6 INPP4B CCNB2 SLC1A3 SRD5A1 STIMATE H2AC6 PHKA1 CTNND1 EBNA1BP2 OTX2 PFN1 RBM15B FKBP14 DPY30 UBE2L6 PRDM10 MYB LEF1 CKS1B RBP1 XPNPEP1 CREG1 IFI44L TIPARP LRPAP1 DMRTA1 VDAC2 NES HSPA2 MED21 CDC45 CCND2 UBR7 CDK6 TRIB1 TMED10 CAST KITLG SHC1 DENND2D ARID4B PRKAB1 EBF1 TIAM1 FBXO21 USO1 AMDHD2 AP2B1 TUBB4B EBF3 MAGI1 DNAJB9 STMN2 BLTP2 DNAJB4 NDRG1 ST7 STAMBP DDX60 LAMP1 NEUROD1 AMIGO1 DNAJB14 CTNNB1 TRIB3 AMY1A RPIA ADCY1 SQSTM1 NCBP1 DLAT GPHRA DRD2 GTF2A2 SLC35A3 CRABP2 SULF1 SLC2A1 SMIM15 PPARA RECQL TOMM70 MND1 PIGB CLPX TPBG LPGAT1 CTSL ATF1 PANK3 PRKDC COL2A1 YME1L1 GFOD1 IFI44 NFKB1 FGF2 CASP10 LRRC41 BRD3 MPDZ COQ8A LYAR TIPIN BSCL2 COXFA4 TP53I3 RBM12B TLCD3A ARF4 IGF2BP2 CNPY2 APBB2 CARD8 SKIC2 VPS72 MPZL1 MRPL19 TCEA2 RXYLT1 GADD45G DDIAS CETN3 PPP2R1A TXNL4B DMTF1 PSMA7 MEST NOS3 LCE1E EIF3E CRYZ METRN ITPR1 GRB10 HAUS1 SUZ12 NPC1 EIF5 NR2F1 MAPK1IP1L ACADL PPARGC1A FKBP1A CITED2 CAPN1 ME2 HIKESHI KCNQ2 AIFM2 GRB14 SYT1 CYP11B2 MKNK1 PTTG1 CHAC1 RFC4 TMEM97 PAPOLA RNMT KCTD9 NUF2 NUP62 RPA3 CANT1 LAP3 PSMD3 EPHX1 GARRE1 EZH2 ESPL1 LIG1 RAD50 LCP1 PPCS SLC7A5 TNFSF13B HSD17B10 CSNK2A2 SMC2 NUS1 CDC6 ITGA4 CTTNBP2 PPM1B SACK1D DAG1 POLR2K DPP10 PRDX1 CHMP6 KCNK1 EPHX2 TTK TCEAL4 VAT1 SRP9 SPCS2 NRXN1 AEN HS2ST1 MRPS17 ADORA2A KAT2B RAB1A LSS AK3 IFI6 TGFBR2 RPA2 RELA EPN2 SLC75A1 MT2A TMX1 PHF5A CRY1 NAA20 KLHL9 FANCI ANKRD26 PSMD4 XRCC5 BPHL RABGGTB CDK7 NME2 FBXL12 VAMP2 ARNT2 SMAD4 LPIN3 GNA15 NSG1 NR3C1 SULT1A1 COX8A DHFR GPI C2CD5 WASF3 GPX1 SKA1 LAMC2 SOS1 DCX GSTP1 NUP88 NUP37 PPIE GIMAP8 ROBO1 CTTN CYCS OXCT1 IFNAR1 ESR2 KNSTRN OXSR1 EMX1 ZNF451 XIAP RAB27A BLVRA HPN TIMM23B DDB2 SEPTIN10 COASY UBE2J1 GRIN2D HOMER1 ABCF3 BBS10 SGCE SLC25A13 TARBP1 SMIM19 KCNJ8 ABCC1 RAD9A PAF1 ZP3 PSMC3 RPS10 RNPS1 HDAC2 RPSA RPL35 CCT7 CASP9 TFAP2A ATF6 HMGCR DUSP3 FN1 PIK3CA MYCBP2 ELAC2 HSPA5 ATG4C PPM1D NOL11 CISD1 ATP6AP1 NEK2 GSTA4 TXNRD2 PVR STRBP CYP39A1 CAPS SGCB HSF2 KARS1 CHRNB2 SOX9 ARID5B CCT5 RNF145 TBP MRPL36 CRTAP PTK2 CEMIP2 CTCF FOSB CFL2 CALCOCO1 CDCA5 HSPBAP1 CORO1A PCDHA9 PPP2R3C HEATR1 LIMS4 LSM6 DUSP1 PCCB PRKAA1 ATP2C1 PAXIP1 PSMD12 ZRANB2 MPO TPM1 SNRPG PDHX ILF2 HCST KNL1 RARA NANOG SLC27A3 NFE2L3 PSMD14 PDE1A ABHD4 ABCF1 CDH2 TRAF1 PRR11 FAIM COPZ1 OAZ1 SMC4 CLTC SPRED2 ANXA5 ZAP70 MAST2 DACH1 SLC35F2 SEL1L ORMDL3 TXNDC9 CDC42 IRF7 ACAT1 BOD1 NR4A2 TMED7 PDHB JUNB ADIRF SCN3A CNKSR3 SKIC8 FOLH1 SGK2 CXCR4 PSAT1 ERO1B ISOC1 MAPK3 AHRR UTP14A ZMIZ1 GINS2 ONECUT1 ABCC2 MORN2 TM9SF3 SMARCD2 SLC17A6 TCTA LAT BRMS1L SNCA RPL39L ETF1 DAAM1 PTPN12 ATP1A2 PTPN1 ATP11C PRKX EFCAB14 RPS18 PIP4K2B ITGA11 TMED2 ZFAND2A TRUB2 SLC47A1 SEMA6D BCL2L13 MTMR2 NSDHL NSA2 AQP1 PRKAR1A ADGRE5 ZNF367 TSPAN3 MAPKAPK3 GTPBP8 TF DFFA IKZF1 RPL27 RAB21 GABARAPL1 TIMP1 KIFBP FBXO11 DHCR7 SYTL1 PPM1L EIF3D SLC2A6 ATP1A1 GNPDA1 TCTN1 RPS27A NUP50 APTX ACE ARHGEF12 ZMYM2 B4GALT5 SEC23A PIGP UBE2A SNX11 PMVK MIF THAP11 FAM20B DSG3 IFRD2 TIMELESS STIL SPTLC2 CRISP3 SEC62 CHUK PUF60 B4GALT2 RNH1 UQCRC1 ENDOG TOMM34 NPTX1 IGF1R KRT19 TACC3 MNAT1 RPL32 FIRRM ABCB6 ZNF587 ABCA1 OST4 BAD SLC35A1 ZBTB35 GSTM1 KIF13A PRUNE1 VPS37B SLC25A6 PIK3R4 ITGAE WDR7 NOP56 H2AC15 OTUD7B POLR1C DHX15 TGOLN2 FOXO3 CD19 PAIP1 H2AX ADSL TRPV1 CHRNA4 RMI1 YKT6 TM2D2 MALT1 ITGB1 POU4F1 MTF2 GLUL INTS3 PSENEN SCARA3 PPP2R5A ITPKC PSMD2 HMOX1 NVL TNFRSF10B PEG10 GRWD1 TCERG1 LSM1 GSTM3 SLC5A6 SLC2A14 RUFY3 PSEN1 RHOV KCTD5 CLEC7A UBE3B NDUFV3 EXOSC4 CLK2 NR1D1 KYAT3 EEA1 MRPL3 GUSB RPL17 UGDH PSME2 PGA5 PRKCZ MRPL12 RGPD2 CANX ALDH3A2 MED12 RPL26 ATP6V1D ZNF114 NOTCH3 ST3GAL5 AKAP8L RFC3 TRIM2 SGO2 NCEH1 CENPK SMAP1 MAP1B EEF2 ZNF682 H2AZ1 ACD TPRKB EI24 P4HA2 GPX4 AXL KCNQ3 ZBTB41 PLSCR3 IDE SLC38A1 EIF4EBP1 HERC5 G3BP1 CRK CIAO2B C1orf162 H1-4 EIF3C DUSP6 ZNG1A RBM20 RNASEH2A KLHL21 NOLC1 DFFB TMEM14C BUB1B SAMHD1 MMP2 HNRNPF PTPN6 DAXX FKBP4 TMEM185A PI4KA ATIC FGF7 MORF4L1 FZD2 EXT1 ICMT MBTPS1 STXBP1 TMEM109 UBE2G1 GMIP IKBKB MAPKAPK2 HPRT1 RPS27L S100A4 EN1 TCFL5 CLSTN1 CCN2 TM9SF2 KEAP1 SATB1 CHERP RPN1 MVP GNAQ RHEB ECI1 DNM1 PYGL ERBB3 SYN1 BCL2L11 PLOD3 MOK PAICS SLC27A1 KIAA0753 SCAND1 HSPG2 GNA11 ASAH1 GAGE2A TBC1D9B GNB5 CHEK1 AARS1 USP54 BMF PSMB3 ITGB1BP1 POLR2H TRIM13 MAP7 MTAP FLNA WDTC1 SRSF9 ATG3 ELAVL3 NENF NDUFA1 SKP1 JKAMP THEM4 CENPH TSKU DDIT4 AURKB LGMN EXOSC8 NQO1 BID AIFM1 DLGAP5 GNAI2 MED1 PLEKHM1 CYP2E1 PSMF1 KHDC4 PUS7 MRE11 CDK5 PRKCB SMC1A LRRFIP2 RNASE4 POC1B-GALNT4 ZWINT CTSS PHLDA3 LMOD1 ZNF165 NUP107 MYL12A H2AC19 BCL3 GDI2 COL5A2 HDAC9 CEBPA ABCC4 MRPS16 EIF2S2 HS6ST2 TOPBP1 RFNG SOX4 ETNK1 NRG1 KIF18A TES ELOC PEBP1 CCDC85B PLA2G7 PAFAH1B1 RGS2 OLFML2B XPC GUCY1B1 TRAF6 IDI1 EEF1B2 CLEC4A SESN1 TCF4 HEXA RTN2 H3C2 NCK2 SRSF2 SLC1A2 ABCB1 SMAD3 TRIAP1 PSMD9 PAPSS1 CTPS1 CDH10 PLEKHA7 SMARCA4 SUMF1 UQCRFS1 MCM2 RNPC3 RPL3 PLIN2 DPH2 TTC4 NUCB2 CHST11 VWF ATP6V0E1 RTKN PINK1 HMGCS1 AKR7A2 S100A2 BAK1 PIGF PSMG1 MSI2 IFRD1 TFAM SYT8 SYPL1 FLRT2 BLMH PHKB CDC25B ANXA8L1 MSH2 NUDT21 CSRNP1 SRPX EAPP PDGFB MTHFD1 BAG3 FBL GAGE2D SPOPL ATRX SPMIP6 PFKP TPPP3 NRIP1 COIL RPL13A ARL1 COPS5 CYBRD1 SLC25A5 CCT6A TSEN2 PSME3 OXA1L PLAGL1 CDH7 ADGRG1 AOPEP MYO10 ARHGAP1 DYNLL1 ETS1 PPM1E RNF167 NDUFA13 SLC1A4 FAS NTRK1 GNMT DMAC2L FEZ2 USP7 TIMMDC1 KIF20A COL5A1 NPRL2 GABBR1 CDT1 FAM229B PLEKHJ1 KHDRBS3 GALNT3 MAN2B1 CENPE ACHE MYO18A CDC7 GALE CS TPR RPL15 VAV3 GNAI3 MDH1 USP1 TERT MCM3 TRAM2 COL16A1 KAT6A FURIN HSPA1B PSME1 CLTB HELLS LPCAT1 ATP11B NR5A1 EPS15 P4HTM DNAJA3 CALR CARMIL1 PKIG ZNF180 UBA3 RRP12 ID1 MDH2 HTRA1 TUBA1A NIPSNAP1 SNRPB PEX3 POP4 EIF2B1 EDEM1 PARK7 RAE1 CBX4 CDCA3 DCTD POLE3 TERF2IP CSNK1A1 COL1A2 PPOX RUMY2 NCAPH CASP2 SESN2 SLC35B1 HMG20B POLG2 BNIP3L TMEM50A ARPP19 H1-0 ITGAV ACAA1 FUT4 ACTA1 IPO5 PRMT5 CEBPZ TSG101 CENPU TRAM1 PPP2CA FSTL1 RPS3 MAP2 SENP6 HSPA4 MAPK12 SHCBP1 TIMM9 REEP5 COL4A2 RPL7L1 DEPDC1B CDK4 IGFBP2 BZW1 SMAD1 CYC1 MAPT PPA1 SOD2 LHX2 BTG3 HSPA9 RANBP2 PAK1 PSEN2 ARHGEF9 PCNA PLRG1 PIK3C2A RAB11FIP2 CDH5 MED24 USP14 UCHL1 CCL2 ACTN2 CREB1 VRK1 BEX3 DSG2 RSL24D1 EPRS1 SMNDC1 SLBP EGFR GRIA2 NOL3 CCL11 MYL4 WDR3 AMY2A TPX2 MEFV DHDDS SCP2 AKT1 DNTTIP2 HSD17B8 BCAT2 GINS1 GRN MTHFD2 RRP8 IL4R SST ALG8 CDK13 TENT4A CNTN1 PDS5A IGF1 RNF19B POLE2 RAPGEF2 ATP5F1B NEUROG1 CREBRF RUMY1 CIB1 RASSF1 TK1 CT45A6 WASHC5 TUBB2A OPHN1 SCYL3 MLLT11 ALDOC CCDC92 CRIM1 IKBIP GABRB3 PAX6 DYRK3 DDC HSP90AB1 PIH1D1 ISG15 NCAPG USP6NL HSD17B11 FBXO7 CDCA8 VEGFD MAPK14 ACP1 MAP6 H2BC3 MACF1 TNFRSF21 NIPSNAP3A PRKACA RHOA STAP2 TMCO1 TRIP13 EXTL1 FAM174A SUCLA2 FBXO32 SLC6A3 CCNG2 NR2F2 COQ5 NUP133 CDK19 MORF4L2 SLC25A14 DDX10 TP53BP1 PSMA1 NT5DC2 IRF1 MRPS6 PIK3R3 PRL GPS1 UBE2Q2 TALDO1 RPL4 ASCC3 BZW2 NAV1 MCM4 SLC30A1 HERPUD1 ALAS1 DOCK2 DDX42 H1-2 PMAIP1 RPS25 OSTC TMEM126A DLL1 NR2F6 CEP55 SLC11A2 ACTG2 VKORC1 FEN1 CAB39 CNOT4 NGFR DNAJB6 ANGPTL2 MMADHC AGL UHRF1 HACD3 ABHD6 MAP2K4 ACADVL CHAT NHLH1 DNMT1 ATMIN GLRX CRELD2 DLL4 XPO7 MPC2 MRPL53 CENPA ETFB CHN1 GSTZ1 CCNC ZNF555 MAD2L1 IQGAP1 IGF2R
